Paper: PMC11323592 (part 2 of 4)
Gene lists read by software from the paper's tables and supplementary files (Rummagene). Names were converted to human gene symbols, whatever the organism studied; row order is not kept.

Column: 13041_2024_1128_MOESM5_ESM.xlsx-All_GBA_HC-Gene
Genes (2390): PRKCSH, DNM2, ZBTB7A, ATF7IP, PTPRN2, EPB41L1, CHD2, ZNF98, WDSUB1, MYO10, SPAG16, CDK11A, MOB3B, FBN1, KCTD1, CAMK2N1, KBTBD12, PDZRN3, RAB28, PRKG1, MAST1, SERPINI2, ARHGAP21, RAB30, SYCP2L, PAG1, F3, SNX9, PRKCQ, VPS13C, TMOD2, ST18, STK17B, PTMS, PTH2R, ATF6, CRLF3, PTPRK, SOX5, TNRC6A, PRKN, FNBP1, WWC2, CERS6, SEMA4D, RYR3, MON2, FAM107A, IQCJ-SCHIP1, PDE8B, QDPR, PEA15, SERINC5, SIDT1, USP22, ARHGAP24, MYT1L, NPHP4, HLTF, RCBTB2, LPAR6, ENOX2, SFSWAP, SIRT2, COL4A5, GALNT10, CCDC7, AGBL3, MT-CYB, MAGI2, STXBP1, KDM6A, ERCC6L2, CREBBP, SECISBP2L, GSE1, PDS5A, FHIT, APC2, YARS1, SPARCL1, FOXN3, KANK1, RFX2, GRM3, BLTP1, PGM2L1, ZNF532, SYT14, BAIAP3, SLCO2B1, KCNIP1, ADAP2, SMARCA5, PIGC, CHST12, DIPK2A, GTF2IRD1, LUZP2, PCBD2, MYO9B, DSCAML1, KNOP1, UBL3, CATSPERE, GRIA4, SCARB1, CXXC5, GABRG3, CASK, PRPF3, LONP2, POU2F2, TCF25, SORBS1, IQSEC1, CAB39L, CNDP1, ABLIM2, EPS15, CAMK1D, TRERF1, ANK3, CNIH3, PRH1, LPAR1, ATP9A, MICAL2, ZNF91, MAP4K5, GAN, KIAA0825, NPHP3, LRIG1, CTDSPL, SPECC1, CCNI, LRRC28, FBXL4, RAPGEF4, NOVA1, CHPT1, RGCC, DYNC2LI1, SEPTIN9, RAP1GDS1, GPC6, BICD1, SMYD3, DOCK4, PKP4, HNF4G, IFT172, RNF157, AUTS2, ACO2, PIK3R1, ARHGAP39, ARFIP1, TTC3, SUCLG2, SAMD5, CPNE5, CD55, PIEZO2, OLR1, TDRD3, AMER2, MIPEP, SACS, FRMD5, MYO15B, GCNT1, ENTREP1, NDST3, TPM1, ESYT2, ZNF680, ZNF714, HSPA9, GANC, ASPA, ZNF717, SLC44A5, PPFIBP2, C1orf21, SCLT1, MAPK10, GPM6B, CDH23, RBM14, SEM1, SELENOP, ADCY5, RGS9, AFF1, PIGU, FBXO7, ARHGEF4, GREB1, CNTN1, KDM4B, ZNF577, FGFR1, CRYL1, DLG1, SRSF5, ZSWIM5, HMGCS1, MSMO1, IGSF8, HSPH1, NFATC2, XPO1, ANKRD37, INPP4B, JDP2, NAA25, FOXP2, PPM1K, FAM13C, PRRG1, UNC5D, IL6R, MAST4, TEX9, SIRAL2, NCOA3, ARGLU1, KIAA0319L, UACA, SH3BGRL, DPYSL3, LEPR, RIN3, CSNK1A1, KIFAP3, JAZF1, VAPA, ANTXR1, PFKFB3, SNTG1, ZFAND3, GPR135, ZNF638, ARHGEF10, TNNI3K, PDGFC, PDGFB, CENATAC, DSCAM, NUP54, RAMP1, TBL1XR1, FAM168A, DUSP1, CDH20, SLITRK5, NT5DC1, JUN, UTP23, RNF182, RYBP, SLC44A1, NFKBIZ, MSN, MT-ND3, SEMA3B, NCAM2, L3MBTL4, SLC38A1, ASAP2, SYT6, SPP1, RAP1A, INSR, PHACTR1, SUGP2, SAMHD1, TENM1, LRP2, RAPGEF6, ADAMTSL1, RASA1, PALM2AKAP2, CCP110, ATP13A4, MAMLD1, RIC3, SLCO4A1, TANC1, DMD, MET, C8orf34, SPATS2L, ST6GAL2, PTPRM, MXD4, TMC1, MYBPC1, CCDC82, CCNL1, ABCA10, STXBP6, SUSD1, POLR2J3, COBL, SH2B3, NRG1, PRDM16, FYN, MTUS1, OGFRL1, CLDND1, PRKACB, C2CD2, MEF2C, IQCK, CCDC50, TMEFF2, NALF1, DNAJC10, SORL1, SH3D19, GNAS, MAML3, TBC1D5, NCDN, MTAP, DPYD, UGT8, GNG7, ADGRV1, THY1, HSPA4L, ICA1L, MFSD6, PEG10, PRKRIP1, HBS1L, ADAM19, LDLR, WNK1, CSPG5, CPVL, NCALD, DDX3Y, NUP160, MT3, HSPA4, SLC8A3, PCMTD2, RGS3, ADGRL3, CXCL14, RTTN, ARHGAP17, PCSK2, CYP4V2, LUC7L3, ARMCX4, THRB, LCP1, ZFYVE16, MYRIP, PRR5L, ASB3, KCNJ10, CCT3, CYRIB, NUFIP2, MGMT, TMEM181, PDZD2, SUMF1, COLEC12, MTCL2, SCN9A, SERF2, KCTD8, PLIN5, LIMK2, SLC25A33, PER1, ATOSA, PAK2, DUSP16, CALN1, C2orf72, PAM, BACE2, ADIPOR2, ZNF804B, PKM, CHL1, KATNIP, HSP90AA1, ZDHHC21, PNISR, RPTOR, ATP2B4, ITGAX, MARCHF3, MYO5A, EIF2AK2, PRRX1, ITGB8, METAP1D, TMEM117, VWA3A, GABRB1, SH3PXD2B, TJP2, ID2, PBX1, ATRNL1, CSRNP3, TCF20, PNPLA7, BRINP1, SLCO1C1, WDPCP, LANCL2, GPC1, KLHL1, FUT8, SPECC1L, WDR49, RGL1, PPP1R12B, IGSF21, FERMT2, FAM184A, GLIS3, PLCXD1, FAM171A1, AGT, WDR27, SCD, PCBP4, FGD4, DGKZ, MAGI3, STXBP5L, TAOK3, PRKCB, DTD1, ELOVL2, GRIP1, EPB41L3, TTN, AQP1, EEF2K, DNAH14, PTCHD4, SLAIN1, SAMTOR, PSAP, CNP, SECISBP2, HTT, DCTN4, KIF6, RTN3, AK3, TLE4, FGGY, CLIP1, RPS6, TOP1, DIP2A, LPP, ABHD3, IGFL4, ZNF365, SAT1, MTMR1, STAT3, SCGB2B2, LRMDA, ZKSCAN1, ETV5, MAP3K1, MAT2A, FXR1, ENOSF1, LIMA1, MAL, NHSL2, ITPK1, CROCC, SHC3, CUX1, CLEC7A, GRAMD2B, SARAF, ASTN1, UVRAG, SNAP23, GABBR2, GOLGA4, DGKG, SEC14L5, RALGPS2, CPEB3, CAMK2A, ARHGAP42, P4HA1, SUN1, CFAP70, KCTD12, SREBF1, TUBA1B, SORT1, ROR1, SHTN1, GOLGA8B, HCN1, LETMD1, NIPBL, KLHL3, BCAN, DMXL1, PTGDS, RFX3, RBPJ, GPHN, DENND5A, COL21A1, SRGN, DNAJA1, BABAM2, GLI2, SPTLC2, COA1, PDE3B, MT-CO3, FILIP1L, PCED1B, HCLS1, SH3KBP1, STMN4, APPL2, EVA1C, ETS2, KCNJ3, GRIK4, MYO5C, AZIN2, TOM1L2, ARMCX5-GPRASP2, EEF1A2, ADD3, SESN3, DENND5B, LRP2BP, HLA-DMA, OPALIN, RUNX2, HPSE2, METTL15, KLHL4, NADK2, DNAJC6, RRBP1, USP4, PPP6R2, PTK2, NUBPL, JAKMIP3, TANC2, SORCS2, VWA8, CPNE2, JAK1, LAMA1, NXN, HOPX, RAD21, TMEM144, EPHA4, ETV1, DEPTOR, KCNC2, BACH2, PTPN11, SNX19, TRIM13, ANKFY1, ERMARD, ARHGAP22, SLC35F5, FAM228B, ARL17B, NR2F1, H3-3B, TENM4, SYNJ2, INTS6, RSBN1L, RXRA, KLHL24, ZDHHC2, PTPRE, RASAL2, SLC5A11, ABHD2, CACNA1B, GAS7, LRP6, PLCE1, CDH2, SLC24A4, STS, PRKD1, ELN, NRG3, ANKAR, POLA1, ORC3, GRID1, OLIG1, ARRB1, TMEM64, VEGFA, UBE2E3, DCC, AGBL4, COL27A1, CXXC4, RHBDL3, CD59, NEDD4, COL23A1, COL9A2, DLC1, ATP2B2, MGLL, GAREM1, MAP7, CLVS1, EMC10, RGS6, SLC39A12, GALNT15, CCDC3, CMIP, ANGPT1, USP31, APBB2, NECTIN3, ZNF385D, RFTN2, CHKA, NUAK1, ABCA6, BAHCC1, TRIM9, RILPL1, SNX22, MCF2L2, CDKN1C, DDAH1, ITSN2, BCL2, RALGDS, SLC31A2, SNX31, SNED1, MICOS10, ARL15, CALM2, SF3B2, TECR, CSGALNACT1, PTGR3, KCNH7, CAMTA1, POLR2F, TNC, DYNC1I1, MKNK2, DCLK2, PARD3B, LOXL3, HMGB1, REDIC1, YWHAQ, LPIN1, IL1RAPL2, ARID5B, SNX24, PDE10A, PLCB2, EYA2, CACNA1D, ZBTB16, WWC1, PTPRG, CPE, SDCCAG8, CTNND1, ELAVL3, LINC02798, GAB1, MCC, PTPN13, TARBP1, SNX25, C9orf153, SSBP3, PCSK6, KAT2B, ANKUB1, LRRTM3, MT-ND5, TSC22D3, MTSS1, NRXN1, GOLGA1, TNS1, VCAN, SASH1, PEAK1, TOB2, PATJ, SLIT2, IMMP2L, FOXO3, CHN1, ITPR1, DZIP1, LDLRAD3, PRTG, PTOV1, ID4, PRKCE, OXR1, PCLO, MLYCD, KIRREL3, ZFAND5, RBM48, RNF24, MIOS, ARHGEF2, OSBPL11, DHCR24, NEK10, LSAMP, PIP4K2A, TGFBR2, PREX2, PARVA, RASSF8, ELL2, SVIP, DOCK9, SLC27A1, ACYP2, ZER1, MAPT, CX3CR1, ZHX2, MOK, ATP11A, MICU2, RASSF2, CACNG5, TNS3, CRADD, ERGIC1, TLE3, RHOBTB3, PWWP2A, SETBP1, SGCD, STXBP5, PTGES3, NDRG1, ATL1, MEGF9, EPN2, RFLNA, KAZN, FBXO2, SLC35F3, MOBP, ZFPM2, ARHGAP5, OTUD7B, GALNT2, BSG, MTHFD2L, HSPA1B, HHIP, TMEM98, BCAR3, CSTPP1, ACSL1, DCUN1D1, ADAMTS9, TMEM184B, EGFR, RGMA, BAZ2B, BORCS5, RHOQ, KCNH1, UNC79, NFIX, SEMA6D, AMZ1, OPHN1, ZNF292, MITF, PCDH7, ACTR3B, ATP8A2, TP53TG5, TTPA, PIP5K1A, OCIAD1, SEMA4B, GFAP, ZSCAN30, CYB5R4, LHFPL2, DIP2C, ZNF706, PCM1, RNF175, SYNE1, SMAP2, PRDM11, ZNF280D, UPP2, STAT4, HEPN1, SNCAIP, TSPYL1, ZNF236, DNAH7, FMN1, PRIMA1, XYLT1, SESTD1, SSH2, RASSF4, CDK6, PDE4D, NR2C1, ATP1B3, CCDC14, BCLAF1, UPF3B, U2SURP, MGAT4C, CPEB2, SOD1, SHISA6, MORF4L2, PDE8A, PFKFB2, DHRSX, DENND2B, ADAM32, POC1B, CNTN5, GREM1, LTBP1, NOXA1, CCDC102B, LARP1, HS1BP3, SPRED2, TUBB4A, SLC7A11, MROH7, SCN11A, EIF5, WDR11, AOAH, CYFIP1, MAF, CEP44, MYO1D, KLHDC1, ATP9B, SUN2, GPRC5B, IFRD1, NEK11, LRRC27, ULK4, JADE2, STEAP1B, KREMEN1, NRBP2, TPT1, SLC22A10, ITGA8, GALNT17, RTF1, LIMCH1, KCNMA1, TMEM235, ZSWIM6, NEK3, SUPT3H, NWD1, HS3ST5, ZDHHC20, DZIP3, RFTN1, ADAMTS17, BCO2, GRB10, SPTAN1, MKLN1, CBLN2, CLEC2D, STX7, BIN1, IFT88, HTRA1, GOLT1B, PLPP1, PPWD1, USP6NL, C11orf65, LENG8, SQSTM1, TMEFF1, SGK1, RHOT1, ARL4C, AGAP3, CA2, HS3ST1, TRA2A, NCK2, P2RY12, CCDC66, WNK2, PCCA, CPLANE1, DENND3, ZMAT1, SLC39A11, MAN1C1, CLIP4, FRS2, KLKB1, PLP1, HIF1A, RHOBTB1, SEZ6L, AKAP7, ABI1, DGKI, ABCC5, UST, KRCC1, SYNPR, RAB37, GALNT13, EFHD1, PACS1, HNRNPDL, IQGAP1, CELF2, PTEN, CHST11, AHI1, ZNF621, ABI3BP, ABL2, SLC25A48, XAF1, TRMT11, SNCA, ARHGEF17, SF1, PIK3CB, TRPC6, TTC7B, TCP11L2, PDXDC1, LRRC63, ACER3, NFAT5, CLVS2, PAN3, OSBP2, CHST9, CEP126, TSGA10, LAMA2, ROBO1, ERC1, PURG, HHATL, NVL, NAV3, RNF213, TRIM2, PHACTR4, SLC14A1, CADM2, TPP2, RAB11A, RALGAPA2, ULK2, SEPTIN7, ETNPPL, DLG5, PUM2, ADGRL2, LMBRD1, GEMIN8, MAP1A, CC2D2B, ANKMY1, TERF2IP, MAPKBP1, SULT1A1, ADHFE1, ODF2L, SLC49A4, HIVEP2, FGFR2, GRM5, AKR1A1, ITPR2, NKTR, TEAD1, ST6GALNAC5, NENF, ITFG1, ZNF846, PPFIA2, AACS, LDB3, ATP1A1, COL16A1, BCKDHB, MKNK1, ADGRB3, BEST3, LRRC8B, NCKAP5, TUBA1A, KATNAL1, FGF1, TMEM164, EPHA6, ST3GAL2, FSTL4, ANKRD36B, FRMD4B, ARMH3, PPFIA1, CC2D2A, SLC1A3, DIS3L2, MAPK8, IL17RB, CCND2, KCNMB4, MED13L, LAMP2, ZNRF2, ZNF518A, BOK, IGF1R, PACS2, LRRC4C, CPED1, SPATA22, CCDC85A, CC2D1A, ABHD12, MFN1, CAMKK1, LPGAT1, SMOC1, VOPP1, DPYSL5, PER3, FSTL1, SPOCK3, GPM6A, KLHL5, HERC1, ARHGEF10L, RANBP3L, RIN2, FIGN, PTN, MT1M, FLCN, ABR, TMTC2, TRPM3, NKD1, FRAS1, A2M, BACH1, TRA2B, ZNF462, GINS3, CEP350, ARHGAP4, CA5B, HDAC9, ARHGEF3, SYN1, KIFC3, RNF220, NAPEPLD, CRB1, COL4A2, MPDZ, KCNH8, MTURN, NCOA7, PPM1B, DLEU7, ELOVL5, RASGEF1C, RGS12, LGR5, SH3PXD2A, COL20A1, NALCN, ADARB2, SOS1, LHX2, ZCCHC2, TMCC2, HHAT, SYNPO2, POU6F2, GMDS, CD86, SLC4A4, KCNT2, PPP3R1, SRGAP2, KNDC1, CCND3, NKAIN2, ASAP1, KCNN2, NKAIN3, SRPX2, NTNG1, STRN, EXOC6B, TBC1D32, ALDH1A1, CADM1, RETREG1, HRH1, NPL, NIPSNAP2, MTR, B4GALNT4, CARS1, LHFPL3, SYT12, LIPA, TMT1A, ARHGAP25, MAML2, TSC22D2, NEO1, SLC4A7, ZNHIT6, TRPS1, MBOAT2, RNF150, GSG1L, ZEB2, FHOD3, STMN2, ENTREP2, RAB3C, SUGT1, NAP1L4, MTMR7, NLGN3, FBXO31, FKBP5, INVS, NSUN2, GDI1, CIRSR, SLC13A3, TYW1, SLC24A2, HERC4, NOS1AP, MRAS, CIRBP, TMEM232, PLOD2, CD44, PRCP, MSH3, EPHX1, NME7, PDZRN4, ARHGAP35, CLEC16A, SUCLA2, IBTK, FANCL, BCL2L1, MYO6, ERC2, PIGN, NDUFA10, SLC35D4, DPP10, CD84, ANKDD1A, GATAD1, CALM1, PDLIM3, SETX, URI1, CADPS, SSPN, DIP2B, SMIM35, MTERF1, SHANK2, MIB1, DST, MPZL1, P2RX7, CMSS1, RBFOX1, PICALM, APBA2, LAMA4, CNTN4, PHYHIPL, SLC22A23, PTMA, ANK2, BTD, CAMKMT, IMMP1L, RANGAP1, MARK3, YWHAG, GPCPD1, ITGB4, AHNAK, RBM25, GRK3, HDAC4, EDA, EIF5B, TRPC1, SEMA3A, CACNG4, MAFG, MBNL2, ITGAM, YWHAB, THRA, FBXO11, OVCH1, SLF2, KTN1, PSEN1, RGS22, TMEM120B, FTH1, DNAJB6, CCM2, TRANK1, TCHP, SRRM1, PCDH9, KCNJ2, TBC1D16, DNAJB1, ANKH, SYNDIG1, WDR70, TATDN1, CYP2J2, ANKRD28, SENP7, TBCD, OSBPL3, MXI1, NCAM1, FGFR3, YWHAH, ERMN, SPRED1, ADRA1A, KANSL1, FAF1, TNRC18, ELAVL4, YPEL2, FER, CYTH4, SCD5, MVB12B, AOPEP, NCBP3, TTC6, CRY2, EVI5, KAT6B, NPTX1, GMPR, HLA-DMB, MT-ND4, PEG3, ANKRD44, CLASP2, ANP32A, KCNK10, WDFY3, PPP2R3C, RALYL, CENPP, ANKRD13A, TANGO6, CTXN1, CDH10, DPH6, ENSA, KIF1A, GPI, PLCG2, PRTFDC1, SLC35E3, SCMH1, STK32B, SIPA1L3, SOBP, PRR5, CNKSR2, LAMA3, CEP83, AKAP13, APIP, BNC2, ZNF652, CLDN11, SLC7A14, SLC24A3, PDE4B, CLU, PRODH, PKD1, TFCP2, TOGARAM2, TNFSF13B, GSN, ZFP36L1, SRGAP1, PLEKHG3, PTAR1, PRKCH, NAIP, SLA, ADK, GALNT7, CRIPT, TSPYL4, DPYSL2, KLHL32, TMEM132B, SYTL2, CORO6, NPAS2, PALS1, PPM1E, PAAF1, RIC1, CEP43, MASP1, CDH11, GDAP1, EPM2A, TAB2, SPSB1, ATP10B, RIMKLB, CHRM3, SHLD1, TRAPPC9, SREK1, SELENOW, AFDN, TMEM179, AK4, MFHAS1, PLOD3, PPP2R2B, AP2M1, BBS9, LRRC1, TBC1D22A, COL28A1, S100B, GPD2, GAB2, SSBP2, ARMH1, ELF1, VAV3, H2AC6, TIAM2, ANKRD30BL, PPM1H, EPB41L4A, TTLL7, HERC3, PDE7B, DTWD2, TRIM44, PCSK5, TNRC6B, GJA1, SEMA3E, TSPAN5, PHLDB1, TFEB, AGAP1, ARPP21, TMTC4, FAR1, NCK1, NINJ2, MICAL3, PTP4A2, PLAT, PPP3CA, MACROD2, PRUNE2, RPL10, UBB, TJP1, DPF3, SYTL4, NAV1, NHSL1, SLC7A2, KCNB1, CNTNAP2, GLUL, JUND, MAFF, RALY, CD81, SPIDR, EPB41L2, BANP, PTCH1, RAB3IP, PXK, IRS2, CTNNA1, PLEKHA6, CLYBL, APOD, UBE4B, DNM3, CNTN2, PARD3, THBS4, NXPE3, HYDIN, NDRG2, OPRD1, ZDHHC9, UNC5C, LMTK1, GNA14, GLCCI1, RCOR3, DTNA, PHACTR3, WSB1, GKAP1, MRE11, COMMD1, PRMT3, FAM149A, IRAK3, ERBB4, ELMO1, MAP2, MED27, PLA2G4C, ENTPD1, HIBCH, PITPNC1, FRMPD2, FBXL7, SRP54, ZMYND8, PPIE, PPP1R9A, UBE2D3, PNPLA6, MRO, ANKRD30B, MT2A, AEBP2, MTCH1, TUBGCP3, NDUFA13, UBE3A, ZXDC, PNRC1, ZIC1, NAV2, APP, FCHO1, RTN4, BMAL1, MTHFD1L, ANAPC16, RBFOX3, PTS, CHST3, MED14, CFAP221, HIP1, DOCK8, OAZ1, CYP51A1, PRKX, CCDC88A, KCTD13, FNBP1L, SEL1L3, LGI1, PDK4, TPI1, DYRK1A, PPIP5K2, ICA1, VSIG10, ACAP3, ALDH1L1, CSF3R, TNKS, NAALADL2, RELN, PLEKHA1, NCOA1, SPHKAP, HSPA1A, C12orf76, CTIF, SLC44A3, CLMN, TLE1, FAM13A, ATP5F1E, NFX1, INPP5A, PTTG1IP, HLCS, ARSG, BICC1, GAPDH, ZFR2, CD47, PIK3AP1, IKZF2, STAT2, HDAC8, TRIM66, BDH1, MEIS2, PACRG, SUSD4, DOP1B, UGGT2, EML6, PLPP4, MT-ATP6, RGS7, DYNC2I1, HLA-DRA, LY6H, P2RY14, CDH4, TMEM65, MDN1, ADAM9, CD109, GPR158, YME1L1, PIK3CA, MT1G, LUC7L2, ZNF536, CCT4, CACNA1A, ABCA2, CUL5, CRYBG3, GOLGA8A, QTMAN, FAIM2, NPAS3, MRTFA, HP1BP3, B2M, TTLL5, CRELD1, EFEMP1, NRIP1, USP15, WWP1, CTTNBP2, RBMS3, ABCA9, ROBO2, SDCBP, KIZ, ALMS1, CCDC191, RAB10, FAM184B, LRP4, GRM7, LDLRAD4, XPO6, SMAD3, EMID1, EDIL3, TCF4, ATRN, TAFA1, HOOK2, CREBZF, TMSB4X, UTRN, NTM, SLC22A15, RPS27, RHBDL2, ARMH4, FBXW4, AP3B2, CACNB2, MMD2, OGT, SCFD2, PPP1R14A, SLC8A1, MT1E, LRRN1, TMSB10, HLA-DPB1, FLT1, RDX, RERG, FMNL2, RAD50, ATP1B1, NFIC, CKB, ASIC2, STK3, KLHL23, STIP1, GIPC1, HSPA12A, CNTNAP3B, LHFPL6, UBC, SEC14L1, FADS1, LIFR, RORA, MYEF2, RIT2, SYNCRIP, DCLK1, DPP6, TENM2, PALLD, PHC2, NDUFAF6, MNAT1, RFFL, ABCC9, PLCL1, SPATA7, AK5, TASP1, FAT3, CNTN6, PRICKLE2, MTUS2, ZNF609, BOC, ZNF407, SPG7, MED12L, ADAMTS18, TTLL11, NAA16, RUNX1, MSRA, PSMA1, SGIP1, SRGAP3, JAM3, MEF2A, SEMA5A, MAPK4, MACF1, DENND2A, ZNF248, ADAM12, CFAP161, AHCYL1, RIMBP2, ST3GAL5, RLF, GPR137C, STK33, ADSS2, CSMD1, EML2, EXOSC10, RABGEF1, USP32, MORF4L1, CDK19, GRM1, SOX6, LGR4, MAP4K4, SLC16A9, ADAMTSL3, LRRC7, GRIK1, GRIN2A, CEP170, B3GLCT, PLXDC2, TMEM14B, OPCML, BCL2L14, KHDRBS3, FOCAD, RBM28, GLUD1, SLC25A37, CDH12, PRKCZ, MTMR2, TSEN15, ZNF675, TMBIM4, USP40, GOPC, CYRIA, CHRNA7, CALM3, AKAP12, ARNT2, BMPER, RNLS, KIAA1328, AKAP6, INSYN2B, LIMD1, BCL6, ANKS1A, ST6GALNAC3, PIGL, MEIKIN, IQCH, TSHZ2, RPL37A, LRRK1, BIRC6, NFIA, MT1X, ANKRD11, GNAO1, PKNOX2, DNER, PCGF5, CERS4, IDS, ATR, CACNA2D3, GYG2, MT-CO2, RORB, HMGN1, ADGRG7, ANKRD17, PAMR1, PYGL, CNTN3, ZBTB1, UNC80, ADCY2, MT-CO1, RFX4, SRSF11, BAALC, PDE5A, RCAN2, SRRM3, VRK2, RUFY3, FRMD6, GARNL3, GPATCH2, MYRF, CCDC171, EFR3B, PPP4R4, THAP6, RNASE1, MLLT3, HMGCLL1, TNIK, IGSF9B, PNMA3, OSBPL10, PARP6, ITGA9, RPS24, UNC13B, MOSMO, SREBF2, ASTN2, BTBD9, PREX1, FAM162A, HS3ST4, FAM81A, EYA1, ATG14, COPA, SNTB1, ARHGAP18, CREB5, NSMCE2, APLP1, PIR, KIAA0930, HGSNAT, AASS, GOLIM4, LGMN, NDE1, UBE2E2, SPTBN4, SPATA6, PHF21A, APOE, UTY, ACTN4, MT-ND2, ZMYM4, CDK18, TANGO2, WAC, RPS28, ZZEF1, FKBP8, EFCAB6, SLC9A8, ITGAV, SGMS1, SLC15A2, WBP2NL, NOL4L, TAFA5, ANKRD18A, GFRA1, FAM53B, SLC35E2B, SNX29, CST3, SAMD12, SHROOM3, TFDP2, RALGPS1, RUNX1T1, MPPED2, MVD, BCAT2, IGFBP7, AP1S2, GNPTAB, COMMD10, PTPRD, PLPP3, TBC1D1, ZSCAN5A, PLCXD3, MAGI1, NDEL1, KCND3, HIF3A, C3, ALCAM, ARL6IP1, UBQLN1, SNAP25, PTPRS, MBNL1, RPS6KA2, KANSL1L, SH3GL3, HSPB1, CD74, EPHB1, PEBP1, TRIO, RAD51B, RTN1, EIF4G3, RGS5, CEMIP, TTYH2, PLCH1, SLC4A5, MAP1B, GRID2, PHKG1, BMP2K, CYP7B1, MAOB, HIVEP3, SLC39A10, PUM3, SFPQ, SMARCA2, FBXL13, EGLN3, NELL1, CARNS1, HLA-DRB1, ST13, TACC1, SMTN, MSH2, PADI2, CWF19L2, GALNT11, N4BP2L2, MALRD1, SEMA3C, SPIRE1, PTPDC1, CPEB4, PFKP, CDC16, EIF3E, SNX3, SYT1, PNN, ARK2C, SMS, MFAP3, CHORDC1, AIDA, CAMK2D, C10orf90, CORO7, BNIP3L, BIN2, KIF26B, BBS2, TRMT9B, CCDC144A, SHROOM4, FNIP2, KLHL28, RPL13, KLF15, PHLPP1, CDH19, WASHC3, VSIR, GABRB2, GSAP, MAP2K4, TTLL3, TRPC4, FOLH1, SLC5A3, ECE1, DYNC2H1, AUH, CLASP1, SLCO3A1, DNAH6, SYN3, LDB2, SERPINI1, IRAK2, TMEM59L, ALDH1A2, CUEDC1, DCAF6, CDK14, MFAP3L, EEPD1, TRIM59, ATP2B1, ANKIB1, GLDN, STARD3, CORO1C, ZMAT3, MKRN3, KCNMB2, CLIP2, MRPS28, MARCHF1, MCHR2, SLC4A8, FAM107B, DAAM2, SPEF2, UBAC2, KIF5C, FBXO32, NACC2, LMNTD1, ANO4, CDC14B, NFE2L2, PGCKA1, PPP2R2C, RARB, FDFT1, QKI, APOLD1, NEGR1, PCSK1N, XRRA1, TMEM123, ABLIM1, STARD13, FMNL3, FNBP4, PLD5, SYP, METTL24, LANCL1, FAM133B, TMEM108, NRP2, RBM4, PURA, RESF1, ARAP2, CDH8, ELF2, NLGN1, TPST1, ERICH1, TPK1, RNF144A, DNM1L, DOCK5, ATG7, ECHDC2, PI4KA, PILRB, MMP16, AKT3, CREBRF, DISC1, BRINP3, CERCAM, NAP1L3, SLC6A1, ST8SIA1, MOG, NHLRC3, USO1, FAM227B, VEZF1, ATP6V0C, PDE1C, SLC43A2, BAG3, KIF19, RPS6KA3, NXPH1, DENND6A, ZNF608, ZRANB3, TF, UCHL1, NECAB1, SLC38A2, NKAIN4, SPATA13, MAN2A2, ATG10, LCOR, TECPR2, FKTN, HPRT1, ANGPTL4, NFIB, LSS, NCOR2, CTNNA2, CRYAB, PEX5L, LTN1, ZNF189, CORO2B, JMJD1C, TTC28, SFMBT2, NCOA2, CTBP2, EPB41, DLGAP1, MCTP1, ZNF804A, CD38, STOX2, EPHA7, LDAH, LYPD6, SH3RF3, PRNP, MRPS6, FADS2, FOXO1, DNAAF9, CDC42BPA, PKNOX1, ABCD3, NRXN3, PLPPR1, ACTB, TIA1, SLCO1A2, RHOB, PCDH15, KLHL6, DTNB, ITM2B, SOX10, ERBIN, BMERB1, PSMG4, AGBL1, EXT1, PDS5B, GPC5, PCNX2, FLRT2, UBR5, NDST4, PLEKHA5, USP16, WSCD1, OPRM1, MAG, MERTK, SNX27, ENC1, CYREN, LUC7L, SPACA6, RAB11FIP4, PKIA, SLC17A7, PTPRJ, DAPK1, PLCB1, LRP1B, SPAG9, MSI2, PARP8, TOX, PLEKHH1, SESN1, NCAN, FNIP1, CRISPLD2, ADGRA3, SNRNP70, LRFN5, CEP164, WWOX, KIF13A, SH3GLB2, ZC3H6, EEF1A1, SEPTIN4, ANKRD12, STK39, SGK3, BOD1L1, PGAP1, TPCN1, SP140, TVP23C, PDE1A, ZNF516, PARP14, SQLE, NMD3, ENO4, RAD54L2, ZC2HC1A, RAB31, MBP, FLI1, PHACTR2, AKAP9, ANKRD55, ABCA8, SDK1, LCORL, KIAA1549L, CCK, CPQ, HS6ST3, HNRNPLL, ADAMTS19, TTL, MEGF11, EML4, CCBE1, EIF4A2, MGAT5, NFKB1, RNASET2, MAK, DYNLL1, MRPS5, ANKRD10, FTCDNL1, CTNNA3, CACNG8, SMAD9, TMEM178B, PSD3, CD46, DDX5, GALNT14, S100PBP, ATP8B4, CDHR3, ATP6V0B, KCNQ3, OSBPL1A, ANKFN1, MID1IP1, CD9, ZNF721, DOCK1, GRAMD1C, KCND2, ATG4B, PRP4K, PLLP, SPOCK1, PPP2R3A, SLC60A2, EVL, NEDD4L, RAD18, DDHD1, NTRK3, NOS1, RPRD2, CHCHD6, CYP4F3, CNTNAP5, KMT2E, MT-ND1, EID1, CLCN4, CNNM2, SAMD4A, PRDM5, TRAF3, ZBTB20, TMEM63A, SH3RF1, ANKS1B, SEMA6A, EAF2, MGST1, PDE4DIP, TNR, NIBAN1, DIAPH3, HNRNPH1, TXNIP, RPLP1, PPP1R1B, COPG2, SGCZ, SUDS3, BCAS1, MRPL33, ACSS1, MPHOSPH8, MRC1, BRINP2, ATXN1, ALDH3A2, ENPP2, TCF12, VAMP2, IL1RAP, FAM171B, LRRTM4, SPRY4, KDM4C, MPHOSPH9, TTC8, ERMP1, YPEL3, PDCD6IP, CDRT4, OTUD7A, NRP1, B3GAT2, IL1RAPL1, RPS6KA5, EYS, TGFBR1, CHD6, KCNIP4, PTBP2, IWS1, PDE3A, TPD52L1, CCDC57, UBE2B, COX19, XKR4, FOXP1, EIF1, FANCC, HSP90AB1, GPR155, SIK3, MT1F, ACSL6, OSGIN2, TAFA2, FMN2, RIMS1, FOXK1, CDH18, RAPGEF5, PAPOLA, BBX, GRAMD1B, HECTD1, C19orf18, CNTNAP4, CCPG1, CDKL1, DOCK10, PCDH17, ATP5ME

Column: 13041_2024_1128_MOESM5_ESM.xlsx-All_LRRK2_HC-Gene
Genes (1164): SOX2, DBNDD2, MCC, LDB3, CDH10, SCN2A, PLCE1, MTAP, MOBP, PDE1C, GLI3, TECR, NFIX, TAB2, RNH1, ARFGEF3, GCNT1, MVD, GRIA3, RNF182, PLSCR1, PGS1, CCDC91, LAPTM5, TBC1D8, NRXN3, CC2D2B, OSBP2, MYO1E, ZFPM2, DOCK4, GAPDH, SYT6, KLHL1, ARHGAP21, SEC14L5, LAP3, GALNT13, LHFPL2, SOX5, EPB41L3, HTRA1, ZHX3, MAP3K1, BLTP3B, KAT2B, TMEM65, PRRG1, DPYD, MYO1D, CSF1R, GJA1, SLC60A2, TRIM13, OGFRL1, TRPM3, RNF130, FCHSD2, LRRC4C, MKLN1, NECTIN3, SVEP1, CREB3L2, LSAMP, STX7, PTPRM, DSCAM, PKM, MAST4, MOG, MAPT, ASB3, RAPGEF5, TUBB4A, FMN1, NPL, HIP1, KIF5C, PHLPP1, IQSEC1, APC, SLC49A4, NCAM1, TENM2, SH3PXD2B, DST, SEMA6D, SAMD4B, SGCZ, IQCJ-SCHIP1, PSMG4, MAP4K5, RGN, PREX1, RILPL1, JAK1, ALDOC, HCK, SLC25A37, HPSE2, GRM5, SSH2, PDE4D, UPF3A, DPP6, HLA-DPB1, EPB41L2, ABCA10, SEPTIN4, SAMD4A, PTPN1, SLCO1A2, NTRK2, MAPK10, EPHA7, FAM228B, TMEM63A, DEPTOR, RNGTT, SCN11A, PIP4K2A, MRPS28, IQGAP1, PCMTD1, DCLK2, GSAP, ZNRF3, TNFRSF1B, KDM4B, ADGRG1, SORCS2, CIITA, FREM2, PDZRN3, GSN, SELENOW, HNRNPA2B1, KANSL1, BIN1, PCBD2, HELZ, CAMK2N1, PAPOLG, CDK14, BBS2, SHISA6, CTNND1, KIAA0319, ELF2, FAM110B, STK32B, PHLDA1, DIP2B, AFMID, PLLP, PAX6, PCED1B, KBTBD12, DOCK9, LINGO2, TMEM151A, DTNA, ZMIZ1, FAM221A, ARMH4, CRYBG3, SPAG16, ANKS1B, ST18, PAPLN, ATP1B1, SPTLC3, RNF175, TTN, MGLL, TAFA5, MBOAT2, SEMA3B, ZNF385D, JUNB, ELL2, LRRTM4, CP, PREX2, VSIG4, MAOB, VPS13C, DAAM2, PITPNA, SYNJ2, RAB11A, RORA, CORO2B, FMNL2, SPRY4, KLHDC1, CRTC3, SYNM, CLVS1, TNIK, SREBF1, GALNTL6, KLHL6, CPM, PLAAT3, HEPN1, SNX29, KCNMB2, EVI5L, RPS15, GAREM1, BBX, HSPB8, ATP9A, SLC25A29, SAMD12, PPFIA2, FRMD4A, NHSL1, LARGE1, ASTN2, ZDHHC14, UBB, P2RY12, ITGB3BP, MAML3, FAM107B, NETO1, GPRC5B, RERG, RNF19A, MOB3B, ARHGAP22, ERGIC1, CYRIA, SGCD, LRPPRC, ATF7IP, PLCG2, INPP4B, CEMIP2, FKBP5, TRPS1, NDUFV1, STX6, FXYD6, SRGN, CAPS2, SLC5A11, TPK1, XAF1, ACOT11, TLE4, MMD2, TRPC6, CNTN5, LGMN, HECW2, ANKUB1, CYBB, AHCYL2, CNTNAP2, APBB2, GPC5, GRAMD1A, MAGI2, LUZP2, TNC, KCND2, CNP, BTBD9, TSC2, PICALM, STOX1, LRP1B, DOCK5, DNM3, TRIM2, ATP8A1, SLCO1C1, ZHX2, ERBIN, SFMBT2, EDIL3, SCD5, DAPK1, TACC1, PDE8A, BTG2, SASH1, KCNJ3, ATP13A4, PDE3A, OTULINL, NCKAP5, HMGCS1, UGT8, ABR, TESK2, KIF16B, NXPH1, OGT, TMEM163, RASSF2, BLTP1, SLC8A1, EPS15, CDH20, CRYAB, GNAO1, ATOSA, EPS8, GFRA1, USP24, TCF12, TMEM232, SLC11A1, GAB2, HERC1, FRMD4B, EMC10, MERTK, ADGRL3, UVRAG, AFF1, RAB40B, NRG1, MYO10, APOD, BRINP3, KATNIP, AKAP13, ITGA2, NUAK1, CLEC7A, KSR2, TTLL7, BEST3, APP, GEM, SIPA1L1, RPL28, XYLT1, PPM1K, ZEB1, CAPZB, PRDM5, GPR37, PIK3R5, RIN2, MYO9B, SLC39A12, SNX19, CLDN11, DDX17, EPN2, PDE5A, RPL37A, TNNI3K, SPOCK1, ACSL1, CPVL, SLC4A4, GRIK2, RNF149, RUNX1, RPS28, PCDH9, TTYH2, EDA, SLC35D4, ELAVL3, RFTN2, TJP1, PIK3C2B, GRIA2, PIGC, ADGRV1, LPIN1, IRAK3, CHST11, GNG7, GRID2, NAV2, RETREG1, RPS6KA5, SEMA4D, HDAC9, EIF4A2, CACNB2, ATG4C, RBFOX1, NOL4, DLC1, TTYH1, DLEU7, FLOT1, ARHGAP15, ADHFE1, MED12L, HS3ST5, PTGDS, MAN2A1, HNRNPH1, SAMHD1, FAM135A, NEK7, CREM, CLIP4, SLC27A1, TBC1D2B, CD81, FNBP1, ROBO2, PTPRK, GPATCH2, ZDHHC20, NECAB1, TCF25, DOCK2, ASAP1, PHF21B, DPP7, DHX34, EPHB2, MARCKS, ST8SIA4, SGK1, MAP2, CALM2, NPAS2, RPS27, TBC1D14, PTPRN2, ZDHHC21, FBXL17, PI16, CDH18, OSBPL1A, USP53, PARD3, MYCBP2, SLC12A2, EEIG1, FBXO38, TMEM132C, SDK1, PRKCSH, PCSK2, SYTL3, ZNF736, FAM171B, ANGPTL4, MICAL3, SH3D19, GAB1, PHYHIPL, H2AC6, GOLGA4, CEP112, PCCA, ABCA2, TAFA2, FUT9, NR3C2, TF, DAPK2, ME1, LIMCH1, CHD9, MYRF, CD84, CNTNAP3, CHSY3, MAP7, DKK3, LITAF, OSBPL3, CTSH, CFAP47, PTMA, ADGRB3, UBE2F, TOB1, PWWP3A, NRP1, PACS2, SPIRE1, UTP6, SLC1A2, SIDT1, FA2H, SLC4A10, SEC62, SIK3, A2M, SUMF1, FRYL, CDH2, ZBTB16, CACNA1A, FGF14, CARNS1, PTH2R, PIEZO2, JAZF1, LMO3, MT1M, WSB1, ITPR2, TMEM164, ARGLU1, GLUD1, DMTF1, TSPAN5, AEBP1, BAZ2B, PHF3, EPHA5, SUN2, GPR34, CGNL1, CRPPA, SPRED1, KIF6, TULP4, C10orf90, HDAC4, MAP3K14, TMEFF2, SLC24A2, TIAL1, FAXDC2, KCNQ2, ERBB3, JUND, SLC39A11, SPATS2L, BMPR1B, TMEM144, CTNNA3, ADGRA3, PCMTD2, MTUS2, COL21A1, ADCY2, ZNF254, BCAS1, TMEM235, HIVEP2, TFEC, ARHGEF26, EFNA5, ZNF407, GALNT7, LPAR1, TUSC3, ARAP2, NAV1, BCL2L14, ZNF536, ZNF91, RHOJ, SLAIN1, AGPAT4, RNF150, FOS, SYTL4, ENPP2, MTSS1, SH3PXD2A, CACNG5, ELOVL2, ATP2C1, TPD52L1, DNAAF9, NCK1, SEMA3A, NDST3, IL1RAPL1, CENPC, KAZN, ZDHHC11, RNPC3, CCDC7, ZNF708, ATP8B4, FOXP1, LUC7L2, ACAT2, GRIA1, TTC6, ETV5, DDX5, TSPAN7, MPPED2, DLG2, FAR2, ARHGAP6, CPQ, CDH1, CTTNBP2, PEX5L, OPHN1, ZFHX3, ATL2, PGM5, ELN, NAMPT, PDE3B, PPP1R16B, CNDP1, CCDC122, RLF, USP6NL, TUBA1A, CD9, METTL15, CNOT2, ATRN, PCSK5, SLC4A8, SPTBN4, NRIP1, DGKB, CPAMD8, DLGAP2, PTPRF, CATSPERE, NIPAL3, VSIR, CYSTM1, STT3B, EFCAB6, GAS7, FTH1, HSPH1, GUCY1A1, DENND11, XKR4, MDM2, COMMD10, SLC13A3, MBNL2, FGFR2, CALN1, ZNF248, BACH1, RASGRF2, SLC4A7, CNTNAP5, WDR17, RBMS3, SLC22A23, CNTNAP4, SESN3, TCAIM, CAMK2B, CD22, FRS2, ZNF124, NDUFS7, YPEL2, CABP1, CADM2, CARMIL1, MB21D2, SLC44A1, ITGA8, CDC14B, ATP6V1B2, IL6R, MAN1A1, ELMO1, CRLF3, FOXP2, OPALIN, STAT3, DPYSL2, DCLK1, SRSF5, ZNF714, TMC1, SLC35F1, TMTC4, CLYBL, PRKAG2, ETS2, GRAMD1C, CPNE8, LSS, ESRRG, ZEB2, HMGCR, CLDN10, SLC44A5, MBD5, ITGB2, CD55, MAL, EYA1, PRKCE, TPP2, PTPRE, MAP4K4, BMPER, SNX13, UTY, CMSS1, ADAMTSL3, PRKN, OTOGL, GPR155, LRRK1, ANTXR1, SOCS6, CDH9, PIK3C2A, CACNA2D3, BMP2K, ARHGEF3, HNRNPK, GPR137C, RESF1, STK33, KTN1, EEF1D, RPLP1, WDPCP, PPARD, DSCAML1, MET, XRRA1, PBX1, ZNF680, SIRT2, IGFBP5, CLIP2, ADAMTS18, FADS1, TMTC2, MARCHF1, ULK4, RAPH1, C8orf34, PLCL1, UBC, ADAMTS17, DLG1, PER3, CUL1, PKP4, MSMO1, HIP1R, RNF111, ANLN, SPP1, CLU, PARD3B, MRAS, SLIT2, PCDH7, SCD, TGFBR3, ITSN1, PDE1A, TYMP, NLGN1, ZFHX4, STMN4, POLR2F, ARHGAP20, GPC6, CUEDC1, NKX6-2, CCDC144A, SLC2A13, ZNF721, COBL, RASGRF1, PLEKHB1, PLD1, ETNPPL, ETV6, SYN3, CCDC171, IL17D, MAT2A, REL, CNTNAP3B, DSE, CABLES1, SETBP1, TTC8, RBPJ, AGAP1, CREB5, NEO1, OXR1, ZNF618, CTSD, AK5, NRXN1, CHST9, SHTN1, ACAP3, IL4R, DCBLD2, CLK1, DOCK3, PLP1, ALCAM, CDK18, H3-3B, BLNK, GALNT6, KCNQ3, GLG1, ASPA, SORBS2, PRUNE2, FMNL3, ADARB2, GABRB2, PFKFB3, NBEA, GCNT2, APPL2, SKI, ARHGAP42, NDUFA13, SLC14A1, PPP1R9A, ADAMTS9, ARL15, GNAI1, RIT2, KIRREL3, GPR149, CAB39L, ANKIB1, TM6SF1, TMEM165, LRRTM3, NTM, CNKSR3, LRRC28, MAP3K8, KANSL1L, EML2, CLMN, SHROOM3, NTNG1, DPYSL5, WLS, ENTPD1, KCNC2, FILIP1L, SPATA22, P4HA1, ERBB4, LRIG1, PMP22, TNR, JAM3, HS6ST3, ANKRD10, PPP2R5A, FIGN, RYR2, COL16A1, KIF13A, CACNA1E, AHNAK, PALM2AKAP2, TRMT11, NKAIN2, TMCC3, HSPA1A, HSP90AB1, ID2, CD109, B3GNT5, SLCO4A1, CIRBP, MKRN3, ATXN2, SEMA6A, STXBP5L, UBXN2B, LY96, GPI, OTUD7A, SEPTIN7, NEK10, SLC22A15, ANKS1A, ADGRG7, UNC80, ZKSCAN1, WRN, KSR1, DNMT3A, UBE3A, SORT1, QKI, MTUS1, IFNGR1, YWHAH, PCM1, PTPRD, MAF, KLHL28, INSR, EMID1, CDC14A, MEF2A, INSIG1, RSRC1, ST3GAL6, DNAH7, KNDC1, PDE10A, SUCLG2, PHACTR3, SCRN1, SOX6, SAT1, MARCKSL1, CLIC4, NCAN, NTRK3, ARFIP1, CPEB4, VAMP2, CLDND1, SMOC1, RIMKLB, GMPR, MVB12B, EPB41L4A, PBRM1, LAMA1, PRIM2, MCF2L, ANK2, KNOP1, SPARCL1, PADI2, BCKDHB, ATP5ME, DNAJC10, EPHX1, PER1, FSTL5, TAFA1, FTL, ST8SIA1, SPOCK3, UNC5C, GK, HLA-DRB1, APLP1, THSD7A, SREBF2, CDC50A, ACER3, DISP1, TFEB, HSPB1, CBR1, HNRNPA3, TARBP1, PLXDC2, GABRB1, RALGAPA2, MRE11, SPATA13, GLDN, DNAH6, NPAS3, ZNF98, PTK2, JUN, VCAN, PKD1, PLPP3, GPD2, PTPRJ, CD74, CD83, ARHGAP5, RNF220, SOBP, STXBP5, IL6ST, ASCC3, CDH8, ABCA1, TTC4, LGI1, HID1, SLCO3A1, INF2, DMGDH, ENO4, GPM6B, ANO4, PLCB4, UTRN, C6orf62, RALYL, MACROD2, NCOA7, JDP2, ADAM10, PXK, NHSL2, HPS3, IRF8, SYNDIG1, HNRNPU, HECTD2, PARP9, IMMP2L, GRM3, DOCK10, FBXL7, PHLDB1, PNISR, ABCA6, MTERF1, PCSK6, PLCB2, RTN4, AKAP7, EXPH5, SRPX2, CPE, SORCS3, PSAP, SIRAL2, ADAP2, PARP8, BAIAP2, MARCHF6, CASK, FRMD5, TSHZ2, SLC9A9, CSMD3, TNRC6A, DPP10, SNX24, MBP, AASS, NAV3, CC2D2A, SLC35F5, STAMBPL1, LIMK2, IFNAR2, KCNIP4, CYFIP1, TMEM132B, PPP1R14A, EPSTI1, XPR1, CERCAM, ZFP36L2, SH3GL3, SRCIN1, RBMS1, S100B, SLC7A14, RASA1, LPCAT2, NT5C2, NUMB, CEP350, CNTN2, ARHGEF10, KCTD16, HES1, HIPK2, PDLIM5, TENM4, HSP90AA1, HRH2, MTSS2, NYAP2, KIF1B, MGAT4C, TSHZ1, NICOL1, RNASE1, MYT1, LAMA4, CHRM3, CCSER1, NKAIN3, LILRB1, PCDH15, EPHA6, GLUL, GPM6A, SRGAP1, RSPO2, HHIP, DNM2, RNF144A, MGST1, PTCH1, PTAFR, ROBO1, TTC7A, ANK3, WBP2NL, COL18A1, HMGCLL1, ALDH1A1, PDXK, KCNH8, MT3, H3-3A, MYRIP, ZC3HAV1, CPNE5, HERPUD2, RAB31, MITF, PTPN2, ZDHHC11B, NFASC, PDE4B, MT2A, ABI1, GFAP, CCNL1, ALOX5, ACTR3, ATM, SSBP3, NRG3, ABCA8, MAG, HSPA1B, RANBP3L, OPRM1, ANKRD30BL, CD44, ZNF365, STPG2, IGSF21, SLC1A3, LAMA2, FAM53B, PITPNC1, AGBL3, GTF2H2, BCL6, GRIN2A, DENND1B, MAML2
